Paper: PMC6726608
Gene lists read by software from the paper's tables and supplementary files (Rummagene). Names were converted to human gene symbols, whatever the organism studied; row order is not kept.

Column: 41598_2019_49224_MOESM1_ESM.docx-11-By_gene_or_in_all
Caption: PolyPhen216 from the dbNSFP v3.5c database (August 6, 2017)17 and related websites (Supplementary Table **S1**)  Supplementary Information
Genes (20): ATM, ATP7B, BRCA1, BRCA2, CFTR, COL3A1, FBN1, KCNH2, MLH1, MSH2, MSH6, MUTYH, MYBPC3, NF1, NSD1, RET, RYR2, SCN5A, TP53, TSC2

Column: 41598_2019_49224_MOESM2_ESM.xlsx-Sheet1-Gene
Caption: Supplementary Dataset
Genes (66): ACVRL1, AKAP9, ANK2, ANKRD11, APC, APOB, ATM, ATP7B, BARD1, BRCA1, BRCA2, BRIP1, CDH1, CDKN2A, CFTR, CHD7, COL3A1, DHCR7, DMD, DNAAF1, DNAH11, DNAH5, DSG2, DSP, ENG, FBN1, FBN2, FH, FLNA, GBA1, GCK, KCNH2, KCNQ1, LDLR, LMNA, MEN1, MLH1, MSH2, MSH6, MUTYH, MYBPC3, MYH7, MYLK, NBN, NF1, NOTCH1, NSD1, PALB2, PMS2, POLE, PTCH1, PTEN, PTPN11, RET, RYR2, SCN5A, SDHB, STK11, TNNT2, TP53, TSC1, TSC2, TTN, TTR, VHL, VPS13B
